Gene lists read by software from the paper's tables and supplementary files (Rummagene). Names were converted to human gene symbols, whatever the organism studied; row order is not kept.

Genes (2106): BBS10, AKT2, ZNF333, HEG1, PRELID2, PRNP, ZDHHC18, ZNF648, KLHL5, TBC1D30, PDK2, TEX261, PCARE, LRRD1, REEP1, VTI1B, TLNRD1, LCA5L, FGF14, BRI3BP, NARF, KCNV1, CSF1R, DDHD1, KSR2, ALG8, BCL2L11, APPL2, MAPK1IP1L, SLC17A3, SKIC3, C4orf46, NT5C1A, SLC44A1, MMP16, NXPH2, RGPD5, TGFBI, GTPBP10, NEBL, NEK5, ZBTB16, ZFYVE28, TRIM35, AR, AGTPBP1, BTG1, TM2D2, FCRL5, ZNF669, NFIC, PTPRG, ZNF629, CCDC169-SOHLH2, TMEM59L, MSRB2, FBXO17, HGSNAT, SERPINA4, DUSP6, AIDA, CCT5, FAM76B, LRIG2, RAP1A, PARVA, SPIN3, CSTF2T, GDI2, ZNF75D, NTRK3, CYP11B1, CYP27B1, SYT4, C7, SEC23B, SMTNL2, PLCL1, CRLS1, TPK1, ADH4, STX17, BAG2, CHURC1-FNTB, ADGRL2, TGFB2, SPOCD1, GMEB1, BNC2, ZNF404, TEKT1, CLEC4C, H1-0, ANTXR2, THNSL1, ZNF529, ITM2C, SOCS4, RAB2A, ZNF3, ATXN3, ZSCAN29, CAND1, PXDN, CDC42EP2, EPM2AIP1, NR2C1, MRTO4, DNAJC15, RBL2, GPR156, NOTCH2, MED28, SPIN4, SOCS7, PAWR, RALBP1, ZNF266, LCOR, FAM120B, ETFBKMT, WDR7, RPAP2, ANKRD10, NAA50, PAPOLB, PSMB9, MAG, AMOTL2, ANGPTL3, DERL3, ALDH5A1, POLR1G, WDFY1, THAP10, ZNF704, ELAPOR1, LLPH, SAP30, MMACHC, DGAT1, PCBD2, SPATA20, GTPBP4, DMTF1, HACD4, NEU3, PRKAA2, MEGF9, PRAMEF18, SRP19, ME2, KCNMB2, SH3TC2, XRN1, IPCEF1, PLB1, ZBTB37, WT1, LARGE1, MTHFD1, PRPF38A, ZNF384, PGAP6, PLGLB2, VPS41, RIMKLA, ZNF419, EN2, ROGDI, ZFP82, SAGE1, GP6, DNAAF5, KRTAP9-9, PLA2G12A, OGT, ARHGAP32, FOXN2, ANXA8L1, SLC7A6, MYLIP, PDE6H, HS6ST3, MTPN, CTSO, HDAC9, DYRK2, PROSER2, CA8, AFF3, G3BP1, UQCRB, MED15, SLC7A14, NCAPD3, CCR2, MYRF, ZNF280A, KLRC3, CERS6, DNAJC5, TJP1, ZNF426, PRR5L, BAK1, EML6, ZNF619, FGG, NT5E, RCC2, FAM120AOS, LYPLAL1, MINDY1, HYCC2, BBS7, PGBD4, ITPRIPL2, ZYG11B, AURKA, PDIK1L, RAB11A, NIPAL4, NUP62CL, XDH, SLC25A45, SMIM12, ATP10B, VCPIP1, CALML4, GPR35, NIPAL1, MRAS, LRRTM3, NARS1, EREG, TIMM29, RIMOC1, H2BC5, DPYSL3, ERMN, UTP14C, UBTD2, LHX4, NLGN1, RRP8, AGO1, CPS1, GDAP2, STN1, DNTTIP2, TMCC1, TXNRD2, COLEC10, KPRP, TMEM184C, ABRACL, UNC5C, WNT8B, GRIN2A, WNT10B, SLC4A8, ASH1L, STOX2, CC2D2A, ZC2HC1C, IPO13, NDNF, KIF11, ATXN2, UBE2D3, FBXO47, DDHD2, SHISA7, GASK1B, BACE1, ANGPT2, RAB6A, MBP, CPSF2, PON2, MRPS14, ADA2, SLC7A11, IYD, BMPR2, VEGFC, STRN, MIDEAS, LDHA, TBC1D10B, PURA, PCGF3, CD93, UBIAD1, CECR2, AXIN2, FAM216A, RALGPS2, CEP126, HIP1, TTBK2, FBXO30, PSMB2, CHP1, NELL2, NOS1, BACH2, TGM5, TNS3, SPINK13, GLCE, GSPT1, ANKRD6, L1CAM, MRRF, MFSD2A, NEUROD1, COA6, USP14, PCDHB16, XRCC5, ANO5, TSLP, UTP4, PDRG1, FBXO48, ZNF701, DDX4, CD200R1L, AFG2A, CHM, MYOM1, ARL14, PRELP, TTLL9, MAN1A2, DNAJB4, LMX1A, SETD9, IL12RB2, GPR176, DACH1, DEDD, E2F7, FAM162B, ATP13A3, HOXC8, FAM168A, DYM, PATJ, ORAI2, EIF2AK1, TMEM106C, ZNF681, ACP6, SLC15A1, SERPINB8, STK32B, HORMAD1, SUPT4H1, PRDM10, EPHX3, NIN, BARX2, RSAD2, AMMECR1, GRN, GJA9, FREM2, PHOSPHO1, POFUT4, B3GAT2, IDE, CLDN11, KRT38, MT-ND4L, DOLPP1, GPRIN3, HSPB6, TRIM48, ADAMTS5, CBX5, ATP8A1, BCAP29, WDR26, PTPRQ, EDIL3, OR2T34, TWSG1, KCNQ3, FABP5, LBX1, ABHD2, TSPAN33, ZNF317, ABCA9, ZNF234, RGMA, GATAD2B, AKTIP, STK35, PPP4R3B, ZNF324, SNX12, SNAPC3, ONECUT2, ZNF226, VHL, HNRNPR, ATAD5, FANCM, UGT2A1, TIMM10, HEMK1, BTD, ZNF397, ELP5, NPFFR1, RNF182, SPRED1, TXK, MTRR, WDFY2, FSD1L, H6PD, MED6, SP3, STK16, TTC9, SENP2, GNL3L, ADD2, ZNF717, HSPA9, CEBPG, SLIT2, CCDC178, WDR5B, TRIM38, KLHDC7B, DNAJB14, PRDM16, PKHD1L1, EP300, UPK2, LSAMP, MYO6, ZNF383, SEZ6, TANK, DGCR6L, ZNF215, MOB3C, POLD3, ZMAT3, CRPPA, NSD1, SCUBE3, HNRNPLL, LMCD1, KCNJ3, PLS1, ZNF396, UBE2S, ITGB8, COL3A1, ITGA8, HSD11B1, ZFHX3, YWHAB, SNX1, ARMH4, FNTB, SEC22C, MYCBP, MSC, TIGAR, SOAT1, KRIT1, KNCN, CGRRF1, CHST6, PGR, STAM, IL2RA, LRCH4, NMRK2, RHOQ, TIMM50, P2RX6, ZNF334, KCTD21, RCAN2, PLA2R1, BTN3A3, CNKSR3, FAM169A, BPTF, TNPO1, PDXK, IL12B, GPR61, NPAP1, SNX29, TMEM106B, PARP8, CDKN3, CDC42EP3, RTCB, POP5, STRIP1, ELP6, SLC30A4, DPYSL2, GJC1, KLHL15, UBE2F, GRM1, RAPGEFL1, GTF2F1, UTP23, CHD9, ERBB4, PPT2, SORBS1, DNAJC4, SH2B3, DDX11, PDPR, NFAM1, LRRC61, ZNF878, MMAA, FUBP1, ZNF195, SAPCD1, ARRB1, GPR3, PIK3C3, NCBP3, NQO2, ZNF573, ACBD5, PFKFB2, POU3F3, TMF1, CADM1, SREK1IP1, CNTNAP5, ADAM19, ZKSCAN1, KIRREL1, DGKG, GOLGA6D, ZNF292, SGSH, MTMR8, ZKSCAN8, RUNX1, SLC38A7, CNOT2, HIRA, TLL1, POLR1F, LEPROTL1, MIXL1, TREML4, CENPL, ENPP1, UBE2QL1, ITGB3BP, ZNF577, KIAA0319, TACR1, ZNF14, ASB1, USPL1, XPOT, TMOD3, TMEM86A, ATXN7, LOX, ANAPC5, PRAMEF19, C10orf71, PRKAB1, RAB38, KCNT2, LOXL3, RNASEL, WBP11, DBNL, MRPL10, H2BC11, GOLGA6A, WNK2, ARMC10, KCNH4, BAZ2B, DMBX1, RAG2, FHL1, DCUN1D3, PANK1, SCYL3, MEI4, KANSL1, HOXD1, LRRC3C, PARP15, COQ10B, MRPS25, HECTD4, CAMK1D, GOLGA6C, AP5M1, KCNJ10, POLR2L, ZFP62, CAPRIN1, NUP155, KIAA1210, SYT11, CCNG1, APPBP2, ZNF655, ZNF268, LRFN1, SLC2A2, PTPN4, RBM3, PDXDC1, SLC9B2, FBXL5, NOS1AP, DUSP19, USP24, SOCS5, AIF1L, RBP2, MAP7, KIF3B, CASP3, LAPTM5, CATSPER3, COL23A1, C9orf78, ZNF264, REL, TMEM170A, EXOC1, SPTBN4, GART, KCNQ4, RASAL1, LPP, TMEM242, KIF20B, TIMM22, MS4A3, MAT2A, UGT2A2, FNDC9, MEPCE, ADRA1D, PLA2G4E, RRH, GAD2, ARHGAP26, SELE, CD160, RASSF6, WNT7B, ANKLE1, FOXE1, FCER1G, KDM5A, INSL4, ATP1A2, KLHL7, ZIK1, MAPK14, ATP6V1E1, SLMAP, NRCAM, VWC2L, AQP1, POPDC1, SCAMP1, FBXL16, SLFN11, PTAR1, NABP1, PTEN, GCNT2, PGAP1, FRRS1, METTL24, PRIM2, ZNF177, ABCF3, SLC43A1, SMIM14, LRP6, GPR183, TMEM151B, AQP3, PRLR, LY75-CD302, HYOU1, CREB5, PCYT1A, SLC19A2, TMX1, ZNF726, PIK3CG, RNFT2, PABPC1, CEP250, CUEDC2, ASCC1, SLC4A4, TRAPPC8, C11orf87, RPP25L, KCNJ6, FBXO33, PGRMC2, EHF, FBXL4, SLC35D4, ANXA11, CCL7, TCTN3, SPRY1, PSMF1, ABHD5, PLXDC1, ART4, CLDN16, HELLS, ZNF831, EFCAB10, LPCAT2, IL27RA, ARL14EP, PPM1A, JDP2, GNAL, GTPBP1, FRMD4A, GRHPR, PAQR6, SLC26A1, OAS3, C17orf78, BRCC3, GPM6A, FAM241A, IRAG1, XTBD1, PRKD2, TMEM268, SGTB, TIMM17A, PEX5L, SMAGP, PLXDC2, RPRD2, HAND1, BCL6B, SUZ12, C10orf53, MAPDA, MME, STXBP5L, LMOD1, STAM2, PTBP3, ZNF141, REPS1, TMEM203, COX8C, TFEC, FCSK, DOK6, RASSF2, ATP8B3, PRR23C, C10orf105, TNR, STEAP2, PAX4, INCENP, OSBP, SH3BGRL2, NKD1, STX7, PRTFDC1, KLHL14, EPB41L5, NSUN4, KIF21B, TIRAP, FXN, NUDT4, CYP26B1, LYSET, TOMM22, VCAM1, HOXC13, ABCF2, MYO1E, KIAA1958, COBLL1, CEP85, NUFIP2, PRMT9, UBE2V2, USP13, ANXA8, CCDC184, BMP8B, NOVA2, SESN3, PHF14, SRGAP1, KLF9, INKA2, DCX, GPATCH2, SMCR8, VGLL4, RGPD8, VHLL, COL4A2, BUB1, ZBTB5, CEACAM6, RAD54L2, HTT, TCN2, DOK1, SNX33, FOXJ2, C2orf15, CCDC177, VEZT, GADD45G, GALNT4, SBNO1, H2AC6, OGG1, NME3, MSANTD4, CFAP77, WDR77, PBX1, CIP2A, ZNF638, RLIM, WDR59, TRPM7, PDE11A, TMEM220, KCNN3, KATNBL1, VPS13B, MUSK, MOB3B, H4C5, IRS4, TRIM3, ADCYAP1R1, BLOC1S5, MYO1A, MYOM2, CSF2RB, CSTF2, MAP4K2, SEZ6L2, PELI3, ST7L, TMEM33, PKIA, ERBB3, RUBCN, METTL22, RPS6KA5, NSFL1C, ZFPM1, MYSM1, PPP6C, CLCN5, HCLS1, LTBP2, DNM3, SLC10A7, RBM43, GNAI3, IL17A, RNF152, RAPGEF2, TMEM218, TNRC6B, SLC15A5, KCTD7, EMP2, RC3H1, HLA-DRA, IDS, SYP, EMX1, MEAK7, CALHM5, CACNG8, BCKDHB, SOD3, ARPIN-AP3S2, NAMPT, RAP1GAP2, GREM1, CD59, IL11RA, DENR, GOLIM4, GRIP1, GRIN2B, ADAM12, ZNF214, IQGAP3, WIPF1, RCOR3, CD302, CDS2, POLK, ARFIP2, PLEKHA3, B3GALT5, CEP68, SLC6A5, CCDC3, SOHLH2, IL1RAP, PDGFRB, UBASH3B, PARD6B, ZNF622, GPLD1, AFF2, CCDC170, UBE2K, CYB5B, S100PBP, SLCO1A2, LTK, GJB4, WBP2, AVPI1, DCUN1D1, TUBGCP4, CMSS1, MTO1, PDE6G, MECR, NEURL1B, ZCCHC12, ENTPD5, PDE7A, FTSJ3, RBPJL, FRS2, MS4A1, MAP2K4, SMDT1, FAR1, CASP14, CTNNA3, ZSCAN25, NUDT13, ARHGAP5, PLCE1, KDSR, F2RL2, IRAK3, HHIP, ZNF219, PTRH2, KCNS1, THRA, ZNF620, PHF3, CEACAM8, MTFR1L, GPR180, BICRAL, KLF7, TMEM14B, RGS7BP, EEA1, ZNF709, DNAJC21, RAB4A, LSG1, SLC23A2, ZNF225, HEMK2, HNF4A, THSD4, ERGIC2, MOBP, PRDX5, EEIG2, ALG10B, TET2, AGAP1, GDPGP1, MMRN2, CNNM1, CTC1, TTC9C, UEVLD, MSL2, LYPLA1, OFD1, FZD3, WIPF2, ADAM7, DMRTA1, SLC5A12, ENDOU, DCAF8, ZDHHC9, ADGRF5, RPS2, RAP1GDS1, KLF8, ARL6IP1, THOC5, LANCL3, LRPPRC, IGF1, PACSIN2, XG, THPO, SGO1, CHRAC1, EXO5, PAG1, MORN2, DERL2, ITPRID2, LIPG, AMER2, OSTF1, DIMT1, LRRFIP1, LHFPL3, DCTN6, JPH1, TOMM34, SCRN3, PYGO2, GALNT13, CAMK4, DCBLD2, RBM44, SLC27A4, TDRD6, ZNF148, RGPD6, MAPK4, TGIF2-RAB5IF, TPSAB1, UBR5, FAM8A1, SPTLC3, CASC3, CHCHD5, CFAP298, STK26, ACTN2, CDCA3, FOXK1, SYNGR1, UQCRFS1, YIPF4, ADO, NMNAT2, RDH13, LDB3, AIFM1, ZDHHC16, SLC16A9, MRPS18B, PCYT1B, HOXD10, STXBP4, POLR2J2, POC1B-GALNT4, ISCA1, KMO, SH3GLB1, ZNF736, ANKRD13B, GPRIN2, LZTS1, TNS1, EPB41L4A, ASXL3, TFAP2B, LRRC20, VEZF1, MMADHC, SUCNR1, YIPF6, TMOD2, CDC42SE1, RNF157, C5orf63, RO60, GMFB, STUB1, TACR3, MKNK1, MOCOS, HSD17B12, TFE3, GMNC, MACF1, RBM4B, ISX, MGAT5, OSBPL3, NUS1, ZNF606, NCOA3, SERPINB5, AOC3, TGFBRAP1, POPDC3, OSTM1, SNX11, USP54, MYO3B, CHMP3, LRRC8D, PLAG1, HMBOX1, PTMS, RAD51AP1, GGA2, EPPIN-WFDC6, UTP25, ZNF618, FRRS1L, XKR4, AFG1L, CLVS2, VPS26C, PALM2AKAP2, KLHDC10, PTPN14, NDUFC1, SRSF1, SLC35D1, PLAAT4, INSIG1, SLC8A3, METTL15, ATXN1L, ENPP5, USP15, NDUFS6, TNFRSF10B, PAK3, RASL10B, GABRR1, MTRF1L, FANCB, MTHFR, TIGD6, ZNF285, PHF12, MELK, DNALI1, EMC4, ZNF471, ZDHHC2, NOL9, ZNF300, BCDIN3D, PLPP7, KLHL31, TRAK2, LIN7C, NEMP1, FXYD3, SAYSD1, UBE2L3, NPVF, ASAH2, TIMD4, VAPB, NLE1, UQCC6, SOX6, UBN2, MRPL14, RNF103-CHMP3, RPLP1, CDH6, C1orf216, AIG1, DIPK2B, RBM18, ORC4, HLA-A, PTBP2, TFRC, ALPP, UFC1, ZNF275, HRNR, PTPRT, AK3, PELO, LONRF3, CLEC1B, COL19A1, PTPRB, HOXA10, DISC1, ANKRD49, SUSD6, CTNNBIP1, M6PR, MCTS1, MAP2, EPAS1, TG, SHTN1, DPH5, SLC4A10, VPS26B, HGF, SLC39A4, SF3A3, YPEL3, NIPAL2, SPATA46, MFSD1, EMC1, EIF2S3, EPHX2, ANKIB1, PPM1L, SRD5A1, KHNYN, GUCY1B1, POTED, PPIL4, ARSG, ZFHX4, RMP64, DELE1, SELENOI, ZNF385D, THSD7A, SLC30A8, ANXA1, CD4, BCL2, ZXDB, BCL10, DMAC2, TGIF1, STRBP, ZBTB8B, PODN, KLF13, STAP1, STARD5, SCARB2, KIFC1, PRAMEF22, NIPSNAP3B, ADAM28, RNF141, AKR7A2, CHRNB4, DR1, POLR1A, TSPAN2, FNIP2, KIF23, HIVEP3, ADGRL1, SLC1A2, GREM2, ACAD8, BCO2, CENPP, CTDNEP1, ZNF780A, PSG4, GLS, SLC26A7, MPI, DCAF4L1, TRIM22, UBE2E3, PBXIP1, NOL4L, ADH7, FAR2, CALN1, AHRR, LILRA1, ZNF180, HPX, GLYCTK, HLA-DOB, ABI2, RBM14, MTF1, ITGAL, CPT1A, KANSL3, DLG3, PLCXD3, SELENOK, AHCYL1, CRP, FANCF, RAB3GAP2, TMBIM6, KCNMB4, NOA1, DDIT3, ABCG2, SELENOO, ESCO1, MAP2K6, ANKFY1, RAB3B, SLC2A5, SLC6A6, GNA14, IL1B, GATA3, RAD9B, MNAT1, SH2D4B, ARHGEF5, TCEA3, KLHL9, EXOC6B, IKZF4, DPYSL5, BCAS4, WDR6, ADARB2, DISP3, TBX5, HAUS6, CYB561D1, HOXA9, NLK, ZNF138, SP110, CCDC59, MGAT3, SOD2, ARHGEF12, ALS2, RHOBTB3, DRAXIN, DDTL, PLEKHG3, PIGO, UNC13A, ALG1, BMP7, PJVK, ST8SIA3, RPL12, TMEM39A, PTGER3, PDE8B, ANG, ZNF791, ZBTB4, EYA1, CPLX4, ZNF233, GABRB1, CDC40, SON, PMP2, AP4E1, RAB8B, SELENBP1, SLC25A46, HS3ST3A1, HOXA7, ZNF605, LOXL2, CETP, ARL13B, RAB6C, RSKR, SMAP2, NPTXR, LRP12, POU2F1, TENT5A, GREB1L, TARS1, MDGA2, MID1, ZSCAN2, RORC, HEYL, MANEA, MYO9B, PLAAT3, ANGEL1, ZNF782, FCHSD1, PPP2R2B, WBP1L, PIRT, EMB, APCDD1L, CD40LG, ZNF483, GNA13, ZNF286A, ZC3H12B, SYNJ2BP, RCL1, SSTR1, TRAPPC6B, HAUS3, UBE2W, PHF19, EIF3L, DYNC1I2, ACSM2B, ENAH, CNP, PABIR2, ETF1, CCT4, LGSN, ATP11A, MLIP, KPNA3, RAB30, RPS6KA2, GAB1, LCA5, GLUL, TMCO1, SCN4B, AWAT2, FBXO28, EVI2A, ASCL1, C14orf132, LRRC55, NOXRED1, CHD5, PHLDA3, MMS22L, CTBP2, PSG5, IL1RAPL1, KIF26B, VMA21, SNX13, HYDIN, C1orf21, ATL3, MKRN2, MRPS23, PRPF4, TACO1, RBM11, CD109, CLYBL, GABRA1, IQSEC2, ABI3BP, ELOA, ZNF480, ACER3, RBM48, PPARGC1B, TCTA, SLC39A2, GTPBP2, OSBPL10, FER, ATP5MC1, GRIK4, DSE, COL27A1, ERVMER34-1, IQGAP1, SPOCK1, DDX31, PKD2, ELK4, PPM1M, RD3, VPS37A, IQCF2, BNIP3, KDM3B, TYRP1, RAB42, FKBP7, OS9, TMUB1, NAA38, ANKRD50, CKAP2, SPATS1, MTHFD1L, ROCK2, SELENOP, HDAC2, P2RY8, CLDN10, RPL28, PABPC4L, FBXO42, ALDH9A1, B4GALT6, ZNF627, AXL, DPP10, ZDBF2, SSX2IP, PTCH1, EPPIN, CD5L, PEG10, WNT2B, CLDN15, GIGYF2, SGSM1, IAH1, NAV3, PLCD3, RS1, TMPPE, FADS1, FCAR, COQ4, CNPY1, YIF1A, H2AZ2, ECPAS, KCND3, ZBTB41, CHRDL1, BCL2L15, SCO1, TLL2, CGGBP1, SZT2, CHRM3, CUEDC1, RRP15, CEP128, SOAT2, ERICH3, LPAR2, GOLGA6B, CRB1, NEGR1, TMEM200C, SKA2, EDEM1, LSS, NOL10, CEACAM5, ACVR1C, ZPBP2, SLC45A4, ANKRD42, CHD6, CERS4, FYCO1, ANGPT4, AGO4, CFAP418, SGPL1, MCC, PLEKHH2, SETBP1, RAB9B, RIPOR3, PMEPA1, KRABD5, CD3D, GPATCH2L, SSH2, ZNF510, RERG, OLFM2, RAN, RBL1, SFPQ, STAU2, ELOVL2, MARCHF4, TFAP2A, VSNL1, ACOT2, PIGL, DCANP1, PPIP5K2, PPARD, PDHX, ZNF460, TOGARAM1, ZRANB2, NFIA, ARSB, PTCHD1, SLC24A4, SLF1, ZNF284, TOR1AIP1, TMEM92, SUGT1, DCHS2, CFAP43, OAF, USP49, SPRING1, ARNT, PCDHB4, RAB39B, SP1, CCDC50, ATP8B4, AGTR2, NOP9, CLIP3, MAK16, PURB, NUDT5, BRS3, QSER1, C6orf132, CYSLTR1, EIF2B2, SIK2, SLC24A2, XBP1, STXBP5, KCNE3, QTMAN, RNLS, MRPL30, ERP27, SCGB2A2, TRMT13, SLC17A4, CD320, PSMA5, GPR132, HMGB3, BCLAF3, ISG20L2, IMPA1, ANKRD63, S100A7A, SHLD1, ZDHHC22, KPTN, AAK1, LZIC, ZNF302, TMEM185B, ATP2A3, CMBL, SPPL2A, KLHDC8A, ZSWIM6, RASAL2, NXF1, TEX9, SYT9, TIMP3, TRUB1, MCFD2, RAB2B, APLF, GTF2H5, GUCY1A2, SGCD, PPP3R2, RBM12B, SLC39A11, OTUD7B, CEP43, CLEC12A, RAB39A, TNFSF8, NUP160, TREML2, CBX6, TBPL2, RGS17, C4orf50, CCDC15, TLR4, ALDH1L2, PHACTR2, ZNF175, NCOA2, FHL5, CLPB, CERKL, RFX4, PLAC8, DDAH1, CD5, PELP1, FUS, ZNF776, MACROH2A2, PRSS12, RND2, LGI2, BLTP3A, AP3S2, RNF217, MED7, DIO2, SPTLC2, KIAA0040, TRIQK, IL12RB1, FERMT1, GHR, CEP120, STC1, ZNF473, STK40, KRT12, ZNF519, ESR1, USP46, GABRR2, MOCS2, ZBTB38, ZNF420, UNC5D, SGIP1, UNC13B, ETV6, NHSL2, TEAD1, ADAT2, CTPS2, ZNF41, ZNF23, POPDC2, KLF2, SCRN1, SLC12A1, CCNB1IP1, LIMS2, MSH5, STK4, ACOD1, SLC26A8, RGS5, RAB18, NRGN, RNF43, C14orf119, TRAF5, NUDCD2, SNX30, HECTD3, DCLK1, SPRY4, FIGN, TRPV3, ARHGAP1, CPEB2, RPF1, GABRQ, TMEM156, RAB5IF, ELAC1, CEP97, PLGLB1, IWS1, ZNF121, LIFR, IL6R, GBP2, ZSWIM5, SENP1, SNAPC1, TP53INP1, PKNOX1, ZNF548, TBC1D5, RPL9, SLC30A5, MAD2L1, AFF1, SNRPB2, FKBP14, LIPA, AP3M1, ZNF891, TMEM178B, CCDC126, ULBP1, RBM28, RIC8B, DEK, TNPO2, UBLCP1, QKI, KIAA1671, MBNL3, KANSL2, PPFIA4, ZDHHC15, AP5S1, C6orf141, OCLN, RPL36A-HNRNPH2, TTLL12, DENND11, FBXO25, APEX1, LEPROT, DPH6, PRR27, TIMP4, ATP8B1, TRIM25, SLC2A4, AAGAB, C1GALT1, PRKAR2B, NPR3, SLC25A18, NATD1, IGFBP5, GLO1, SRPK2, CALCRL, PPM1F, RALGPS1, MACC1, ARK2C, CNGB3, FAXC, SPRTN, EXPH5, PRMT2IP, DENND2B, SACK1F, FAM53C, MED23, PCDH19, KAT7, CRIPT, SPATA6L, DHRS7B, CYP26A1, ITM2A, ASB15, SIK3, DCLK2, DCN, LCP1, GRB2, SMAD2, GAL3ST3, KRTAP5-9, RGS9BP, KCNG3, CCDC190, SAMD4B, ZNF563, KIT, ZNF449, ZFP1, BSND, MYO10, GFRA2, STAR, LY6K, FRK, TMED4, VWA2, NR1H4, ACSM2A, COL8A1, KCNE1, MYOZ2, LIPT2, DYNLL2, SORT1, CDC23, RIC3, PITPNM1, PAQR3, AHCYL2, CSTF1, IGSF1, ITGA1, ZNF24, RAB10, ARL5A, LGR4, ARHGEF25, GABRB2, CCNL2, DCAF11, GOPC, SERTAD1, PIM1, BTF3L4, CLCN3, TP53INP2, PLET1, PRDM15, PTP4A2, PITX1, TCEAL6, KLHL24, MLH3, GUK1, SPIB, ZNF652, PI4K2A, CASP9, NIT2, ATP1B2, PEX26, ZNF394, C2orf68, PRPF38B, KRAS, GALNT2, EIF1AD, APLN, SEMA3A, DCAF12, NCOR1, CACNA2D2, SLCO4C1, TMEM229B, HAS2, CEP350, UROS, NUP205, CXCL13, TRIP12, ZBTB34, THAP2, ZFP69B, POLM, LILRA4, ATP11B, ACSL6, TIFAB, ZNF2, H2BC15, TBX19, A1CF, IGFBPL1, ADGRE2, SLC33A1, NEUROD4, CANT1, RSBN1, CDK6, PPME1, TRABD2A, AICDA, BMP8A, LRRC28, SLC2A13, LHX9, ZNF703, FBXO11, LNPK, MSL1, LY75, ELF4, TLCD4, SLU7, KIAA1614, SEPTIN7, STON2, SERPINA3, YAE1, BCL9L, C9orf152, GPR150, POU3F2, ARG2, LIX1, MAGEB10, TRIM44, SOX17, HDGFL3, JTB, RSPO3, KCNJ2, PAIP1, SP8, IMP4, GLYAT, ERMP1, INO80D, ZNF8, MIPOL1, FLOT2, ZMYND11, OSBPL7, KRABD4, ZNF763, GABPB2, TNFSF10, SLITRK6, PEG3, CDCA5, GNG2, FOXL2, ALCAM, RPS27A, ZNF30, RADX, S100Z, DFFA, ENTREP2, NCR3LG1, ZNF439, KBTBD8, SERPINA1, COX6B2, ANKS6, MSH6, PARP3, SEC14L3, ANKRD52, SNX27, OAS2, CNTN2, TM7SF3, DLK1, GPR15, PLEKHA6, MTMR9, SYK, CTH, CACUL1, UBAP1, ZNF208, IL1A, HSD3B7, MAGEB16, ATP2B4, ITCH, ELOVL7, ZC3H6, TRPM6, ANKRD17, MCU, B9D2, CDC50B, UNC5B, SHFL, COX7A2L, SIGLEC14, ZSCAN9, HAPSTR1, CLCF1, GK5, TMEM68, VXN, MXRA7, INPP4B, TSPEAR, RAB3IL1, PML, ZNF660
Column: CAS-110-2180-s003.xlsx-TargetScan7-Target_gene_that_hsa-miR-135a-3p_may_bind_predited_by_TargetScan
Caption: the top 6 scores were for SLC4A8, IKZF4, SMAGP, SP1, ERBB3, and CBX5 (Table **S3**)  Click here for additional data file

Genes (23): PDE1B, TESPA1, SMAGP, RNF41, HNRNPA1, RBMS2, NCKAP1L, TAMALIN, MIP, IKZF4, ACVR1B, CBX5, GDF11, SCN8A, ATF7, KRT76, SLC4A8, TIMELESS, ERBB3, MMP19, SP1, DAZAP2, EIF4B
Column: CAS-110-2180-s003.xlsx-miRwalk-Unnamed_2
Caption: the top 6 scores were for SLC4A8, IKZF4, SMAGP, SP1, ERBB3, and CBX5 (Table **S3**)  Click here for additional data file

Genes (6): SP1, SMAGP, ERBB3, SLC4A8, CBX5, IKZF4
Column: CAS-110-2180-s003.xlsx-overlap-Unnamed_2
Caption: the top 6 scores were for SLC4A8, IKZF4, SMAGP, SP1, ERBB3, and CBX5 (Table **S3**)  Click here for additional data file

Paper: PMC6609809
